Source: Rummagene, which extracts columns of genes from supplementary tables. Genes are given as human symbols even where the study used another organism, and not in the table's order.

Genes (5): ACTB, CALR, VIM, P4HB, HSPD1
Column: 1477-5956-6-7.nxml--Gene_name
Caption: majority of endothelial cell proteins within the pI 4 – 7 range and utilized 8–**1**  Differential expression of endothelial cell proteins evoked by exposure to recombinant human endorepellinCALRACTBHSPD1VIMP4HB

Paper: PMC2275231
